Gene lists read by software from the paper's tables and supplementary files (Rummagene). Names were converted to human gene symbols, whatever the organism studied; row order is not kept.

Genes (5): IL6, KEAP1, HMOX1, TNFRSF11B, TNFSF11
Column: 13018_2024_Article_5344.nxml-Table_1-Unnamed_0

Paper: PMC11714950
